Paper: PMC10225190
Source: Rummagene, which extracts columns of genes from supplementary tables. Genes are given as human symbols even where the study used another organism, and not in the table's order.

Column: CAM4-12-10816.nxml--Gene
Caption: The cDNA was amplified using specific primers, forward (Fd) and reverse (Rs) primers (Table **2**)  Primer sequences for RT‐PCR and quantitative real‐time PCRARFoxp4KRT1KRT10IVLHes1Hes2Hes5Hey1ELF3TGM1GRHL3SPRR1NOTCH1NOTCH2NOTCH3NOTCH4HPRT1
Genes (13): AR, ELF3, GRHL3, HPRT1, IVL, KRT1, KRT10, NOTCH1, NOTCH2, NOTCH3, NOTCH4, SPRR1B, TGM1
